Gene lists read by software from the paper's tables and supplementary files (Rummagene). Names were converted to human gene symbols, whatever the organism studied; row order is not kept.

Genes (11): CCNI2, CDH22, CPEB1, FOXI2, HEYL, HOXB7, IGFBP1, KCNAB3, LAG3, PEAR1, SOX18
Column: mmc2.xlsx-Module_17-Gene_name
Caption: 1–36,000+ (Table 5). All individual CpG sites within these 18 modules are listed in **Table S11**  Table S11: WGCNA Results, listing all CpGs in 18 Modules significantly associated with initial HIV infection in SC group, related to Table 5

Genes (12): CMPK2, DDX60, IFI44, IFI44L, IFIH1, IFIT5, IRF9, PARP14, PEAK1, RSAD2, TRIM25, USP18
Column: mmc2.xlsx-Module_18-Gene_name

Genes (14): AKAP12, GSG1L, INHBC, LAMC3, LGR4, MARCHF1, NFAM1, OLFM4, PADI2, RAB20, SBF2, SGMS2, STARD10, VAV3
Column: mmc3.xls-Module_1-Genes; mmc3.xls-Module_9-Genes
Caption: overrepresented biological pathways for those CpG sites with kME ≥0.85 within the 18 modules (**Table S12**)  Table S12: Enrichment Analyses in Modules 1–18 for biological pathways containing genes with at least one CpG with kME ≥0.85 in WGCNA, related to Table 5

Genes (23): ANGPTL6, CD72, CHSY1, F12, GAS7, GFY, HLA-DPA1, KLRG1, LCP2, LYL1, MAP3K8, MREG, NIBAN1, PLEKHF1, PPCDC, RIN3, SCPEP1, SH2D3C, SH3KBP1, SIAH3, SLC15A4, TBK1, XYLT1
Column: mmc3.xls-Module_8-Genes

Genes (15): ARL5C, CUX2, FHOD1, GNAQ, JAK1, MGP, MMP9, PACSIN2, PLXND1, SCLT1, SLC2A1, TPST2, TSPAN1, TTYH3, VPS37B
Column: mmc3.xls-Module_10-Genes

Genes (5): AK3, PRPF3, RPS7, WNT10A, YWHAQ
Column: mmc3.xls-Module_11-Genes

Genes (5): ATP9B, CBFA2T3, CD53, CLPB, GZF1
Column: mmc3.xls-Module_13-Genes

Paper: PMC9308149
